Paper: PMC5192246
Source: Rummagene, which extracts columns of genes from supplementary tables. Genes are given as human symbols even where the study used another organism, and not in the table's order.

Column: main.nxml--GENE
Caption: and MTOR (rs4845988, rs3737611, rs17235612 and rs7524202) (13 SNPs in total, details given in **Table 2**)  Set-based analysis reveals the cognitive significances of SNPs related to the pathway of brain insulin resistanceAKT2PIK3CBIGF1RPIK3CDMTORIDEAKT1S1AKT1
Genes (8): AKT2, IGF1R, MTOR, PIK3CD, AKT1S1, AKT1, IDE, PIK3CB
